Paper: PMC3253945
Source: Rummagene, which extracts columns of genes from supplementary tables. Genes are given as human symbols even where the study used another organism, and not in the table's order.

Column: v1.xml-Table_1-Gene
Genes (14): GAK, GPNMB, NSF, FGF20, HLA-DRA, MAPT, SLC41A1, SYT11, NUCKS1, BST1, STX1B, STBD1, LRRK2, SNCA
